Source: Rummagene, which extracts columns of genes from supplementary tables. Genes are given as human symbols even where the study used another organism, and not in the table's order.

Genes (5): IL17A, IL5, IL13, IL6, IL4
Column: DataSheet_1.docx-3-Microarray_cytokines_1
Caption: DSS withdrew. The mouse model of DSS-induced colitis was evaluated for the DAI ( **Table S1**)  Click here for additional data file

Paper: PMC10126674
